Source: Rummagene, which extracts columns of genes from supplementary tables. Genes are given as human symbols even where the study used another organism, and not in the table's order.

Genes (18): GABRB3, GNAS, GRB10, L3MBTL1, MAGEL2, MEST, MKRN3, NAP1L5, NDN, NLRP2, NNAT, PEG10, PEG3, RB1, SLC22A3, SNRPN, USP29, ZIM3
Column: 13148_2015_Article_145.nxml--Unnamed_0; 13148_2015_145_MOESM1_ESM.xlsx-suppl_table_S1-Unnamed_1
Caption: regulate genomic imprinting in humans and displaying allele-specific DNA methylation in healthy human liver [**1**]  Gains and losses of DNA methylation at imprinted loci in HCCDIRAS3(3)DIRAS3(2)ZBDF2NAP1L5ZACSLC22A3GRB10PEG10MESTH19DMRIFG2(0)IGF2(2)KCNQ1DNKvDMRRB1DLK1pIGDMR(1)IGDMR(2)MEG3DMR(1)MEG3DMR(2)MEG3DMR(3)MKRN3MAGEL2NDNSNRPNGABRB3NLRP2PEG3USP29ZIM3NNATL3MBTLGNAS-XLNESP

Paper: PMC4606497
